Paper: PMC8471956
Source: Rummagene, which extracts columns of genes from supplementary tables. Genes are given as human symbols even where the study used another organism, and not in the table's order.

Column: nutrients-13-02981.nxml--Gene
Caption: empty tubes at −80 °C for gene expression analysis. Gene expression of targeted genes (**Table 2**)  Primer sequences for control and target genesFGF2VEGF-AOPGRANKLRANKTATAGAPDHB-actin
Genes (5): TNFRSF11B, TNFSF11, GAPDH, FGF2, TNFRSF11A
